Paper: PMC6753514
Source: Rummagene, which extracts columns of genes from supplementary tables. Genes are given as human symbols even where the study used another organism, and not in the table's order.

Column: Suppl_Materials_File_S2.xlsx-Ws3_All_human_proteins-norm_P5-Gene_Name
Caption: Suppl_Materials_File_S2 – Supplemental material for Aerococcus urinae and Globicatella sanguinis Persist in Polymicrobial Urethral Catheter Biofilms Examined in Longitudinal Profiles at the Proteomic Level  Click here for additional data file
Genes (2359): CELA3A RASGRP1 DYNC1H1 SBSN DNAH2 PTGES3 CMPK1 DERL1 OPN3 SERPINB4 PLLP BHLHE22 KIF5C SEC13 CAPN1 CD28 PPP2R2B FILIP1 CYFIP2 ZRANB1 EIF3I PPP2R1A RPL27A FMNL1 EFL1 DLD STT3B BCHE PDHB PSMA5 S100A11 ADSL PCBP1 LGALS3 ABI1 PRTN3 SERPINB3 TSN EGF TTLL12 EIF1AY MYL6 TMX4 ORC6 MVP AGA NDUFB8 ACSF2 HACD4 CEACAM1 TRIM16 GUSB PPP1R12A SAMM50 CABLES1 HRG GALNS RPL7A STX7 SFRP1 MEMO1 SPINK1 UMOD OAS3 HSPG2 KRT76 EWSR1 MAPK8IP2 SERPINB1 MAN1A1 ATP5ME MAPK14 PSMD2 CD59 IMMT ASB11 CLEC4D JUP GGCT CLEC5A WARS1 PF4 RAB31 AP2M1 HINT1 HNRNPC RPS21 PGAP6 SOD2 CFD ANXA2 TMT1A GABARAP NDUFS2 PPP2R5A ACO1 LRRC10B NAPSA ATP5MG USP13 CNNM4 TMSB4X KTN1 BCKDHB RABL6 H1-5 KRT20 RNH1 UGGT1 FAM193A UNC5B SNRPB LYN STAT5B EIF4H BCAT2 PSMC2 CUL5 SLC5A12 S100A10 NAGA DIDO1 FABP5 NCF4 MTCH2 RTN4 SLC25A4 ACTN1 GLRX SLC4A1 TJP1 PDHX CFH SPN PEPD FIBP F7 GNPDA1 PARN ATIC ATP6V0A1 AGTRAP DGAT2 HPRT1 U2AF2 LMAN1 SHBG PRDX1 PSMA1 GSS ALDH2 B2M HNRNPK ACP1 OR2T4 BST1 CTSS IDH2 KRT4 BCL2L13 CALML5 KDM5D EVPL CR1 SERPINA3 CHI3L1 C4orf36 OTOP1 KRT8 NNT SCRN1 KYAT3 PRKCD EML2 LASP1 PIGR TAX1BP3 ADIRF METAP2 NIT2 YIPF1 GLOD4 CREG1 TWF2 H4C1 ZFHX3 SNRPF SEMA4C CTNNA1 GFPT1 SPG11 ATP5MF B4GALT5 RAB18 IPO8 SCUBE3 OTUB1 A2M FTH1 CBR1 SYMPK RHOG TSNAX HFM1 NPEPPS TAGLN2 FZD8 PFKP RBMX GRHPR HMGA1 NCCRP1 SRC RAC1 PSMA6 GCC1 PGAM5 RSU1 STEAP4 ANXA11 CLTA MCU LRRFIP1 DUOX1 UGT2B7 VAC14 MTOR UBE2N CRYZ NCF2 LRG1 CYSRT1 SERPINA1 SUCLA2 GNB2 NARS1 CCT2 PSMD6 UFM1 EXOSC9 DSG1 HP1BP3 KRT78 BLVRB SCEL ITIH2 NCKAP1L ATP5PD HYOU1 NCF1 PDIA6 CAD PHB2 ATP6V1F H3C15 CIAO2A MACROH2A1 CD44 SOD1 NDUFA8 MDC1 MAP4 RPL5 BAG5 AKR1A1 CD37 MRPS34 NAXE KPRP TNFAIP8 PTK2B TNPO1 ARPC5 SCARB2 HPR OSTC THYN1 DHRS1 FLG2 MIF STARD5 PNP CLIC3 BID TRAPPC5 PHKB BROX HNRNPH2 CTSC PRXL2A CACNA1G EPHA1 PSMC5 PTPRJ QPRT KRT6B RAB1B CPPED1 CTSH SERPING1 OPA1 SDCCAG8 FLNA GRN NPC2 SMU1 HRNR RPL35A RPL19 DNAH9 SLC25A18 PDS5B CAPNS1 LRGUK SNRPD3 EEF1D C8orf82 ACAA2 APOA1 TRMT1L RAB4B ATP2A2 MPP1 RNASET2 SLC3A2 DMBT1 SLC25A10 EXOC2 ESYT1 SPP1 DDX6 ATP6V1G1 VSIR DDT PPP1R7 NDUFA10 BOLA2 C2CD2 HSPB8 OLFM4 NOMO3 SPATA7 FHAD1 CNDP2 RAB8A MPDU1 C1QBP DLST PDIA3 SPRR1B PLS1 OSBP RGS14 AK3 TBC1D2 YWHAQ PTPRK STBD1 PSMA7 NPM1 CBL NIPSNAP1 APOH HADHB STAT3 KDM5A MYH10 DDX17 ECHS1 FOLH1 ATP6V1E1 GAPDH PFKL GK3 PRCP TPD52L2 RPL36 MAGI2 PARK7 NDUFA13 PSMB5 GOT2 KRT1 RRAGC PMM2 SLC9C1 PSMB8 DPP4 PIK3IP1 ARPC1A LTF WDFY3 PSME1 ATP5F1E RYR1 GC TMEM63B GALNT1 RPL3 USP5 C2CD3 CSTB EIF6 ALDH7A1 RPLP2 PTBP1 BANF1 MYO1F CDK5 TRAM1 LCAT PLSCR1 SNRPA SMS CHD9 DCUN1D1 CEMIP2 GDPD3 TUT7 XPNPEP2 VCL KPNA6 PEBP1 EIF4G1 FES SPRYD4 VASP NUP107 SLX4 ARHGDIA SACK1G FUS TXNDC9 TPM3 FIS1 REEP6 HSBP1 CETP SERPINF2 GCLC SLC15A4 CKLF RAP2B LRTM3 S100A14 RASIP1 NANS PGM2 PGLS PRKCB PLG PROZ ATP1B3 LARS1 TIMP1 MYCBP2 STK4 PDLIM5 TMEM120B KDM3A LYZ AP3D1 PSMA3 UNC13D AHNAK2 MSN FGR TPM4 ANP32E NAGK ME2 SLC25A40 CDSN SNRPE EIF3F PFN1 RAB11FIP1 AGL PRIM2 RPL14 EIF3E LONP1 ARL6IP1 SRSF3 CTSB SLC25A1 SET ANXA6 MRPL24 PRKAR2A LRRK2 AFM DEPDC1 DBNL RPL10A SNU13 RNASE7 PSMD8 VAPA BPIFB1 NDRG1 CCDC180 TMEM161B COPB2 CAST CHMP4B MMP7 COL1A1 CCDC102B FLG EEA1 VIM BKGD SDHC RPS6 LAMP2 IMPDH2 ARL1 TUBGCP6 IMPG2 FKBP4 SRI MYADM USP14 NDUFB5 NLN CDH1 RACGAP1 SCO1 LIG3 NDUFC2 SMC1A HARS2 ACADM UBA6 PLCB2 DYNLT1 MTHFD1 ATL3 NIT1 ENPEP CPA1 CAND1 NSFL1C SLC25A3 GRK3 TGFBI TOMM22 SNRNP200 PC SELENOV CADPS2 COX7A2 PTBP3 LRP10 TPP2 KRT18 TGM2 SLC36A2 RPL18A CREBRF PLPBP CLCA4 PYGB TBC1D1 ICAM3 NDUFB3 CTSA TJP2 AGK NID1 TMED7 PRSS27 BIN2 LPCAT3 HSD17B4 ABCD3 H3-3A PCMT1 LOXL2 MYH9 EIF3B SSB FLNC CGN DNAJB1 BSG SLA PCOLCE MMUT FAM120A TTR NDUFB9 MAP2K3 S100A12 DSTN PON1 TUSC3 CLTC DLAT EIF2AK2 SEC24C LGALS7 KIF23 ADD3 FCN3 GDI1 PLEKHG3 HEATR5B SERPINB12 C1QC SSBP1 COXFA4 HPX S100A4 SF3B3 HSDL2 CFHR2 PTPN12 RETN C4B PI3 SH3GL1 FKBP2 MYOF ATP1A1 PCBP2 ALDH9A1 MNDA C1R TLR4 EMD TMEM33 RNASE1 SULF2 PDK1 GNG12 UNC13C TECR ARL14 EZR HSP90AA1 WDR7 TMPRSS11B ERLIN1 MYZAP GULP1 LGALS3BP TBCA SEC11A DEFB1 LMNB1 ALDOA CXCL8 GLB1 COL15A1 NDUFB7 VAT1L SPRR2B OAS2 ADD1 RPL28 TNFSF4 LAMTOR3 LYPLA1 RPS10 RANBP1 HADHA NUP210 STK39 MMS22L PSMC6 TMPRSS11D SERPINB5 TFAM VPS13D CDK5RAP2 KIF16B SLC35A5 NDUFB11 CHCHD3 WNT10A KPNB1 RACK1 ILF2 BAX MOGS PLCG2 BCAP31 RAB1A RPS25 POSTN HNRNPD DIAPH2 CPT1A ORM1 DPP7 PFKFB3 PPP1R13L H1-2 SYTL1 TOR1AIP1 LRWD1 VPS29 NME2 QDPR MYO6 PIK3C2A CCT4 CCN5 PLA2G1B APOC1 MAIP1 SQOR NUMA1 TMEM167A BHMT SNF8 OCIAD1 MGAM UBE2G1 TP53I3 ARHGEF6 PSMD14 C8G MCM10 CRISP3 CS ANK1 MSRA H1-10 IGLL1 GATD3 MORN1 FGD6 SLC25A24 ELAVL1 NDUFA11 MYO9A YIF1B CLSTN2 ZBTB10 ST18 AMIGO1 NDUFA9 TLN1 ALDH3A2 OGDH AGT SURF4 ANG PPA2 TMEM205 HSPD1 IQGAP2 CTNNB1 MORC4 ATP1B1 ILK APOE F11R ECH1 CFAP299 GNS STIP1 GET3 H3C1 RP2 NUTF2 VIL1 STOM USP9Y SMCHD1 VPS26A LRPPRC CLN3 PGRMC1 LCP2 FAM149B1 NCKAP1 HNRNPL ALOX5AP HBE1 STIM1 CYTH4 ZNF202 PDE1B DHRS2 UBE2I HSPB1 STK10 AP2B1 DLG1 ACADS HABP2 KREMEN2 TMEM200C SPTBN1 FSCN1 SRSF6 DPP3 NADK KRT16 YWHAZ HPGD FETUB IARS1 WDFY4 CTSZ FLT4 HK2 MYO1B ERLIN2 ADGRV1 H2AZ1 CHD1 PARP4 EPX CDC50A GSR RPS14 GSTM3 FERRY3 FCGR3A PLEC DESI2 ARHGAP45 IQGAP1 PSMC3 ADK RAD23A AKR7A2 SLC25A5 OSTF1 SLCO1B3 COL6A1 QSOX1 ZSCAN30 CCT3 PPME1 RPLP0 CYP4F2 CYBB APMAP UQCRQ HK3 TOR1A TUFM GRM1 PSMB3 HSPA6 ACO2 HOXD13 MGAM2 GLYAT ZMPSTE24 SLC17A5 ACTBL2 PTPN23 ATP5F1C PGD ARHGAP25 SPATA32 AP1B1 AK2 SERPINB10 HSPA4 FPR1 TSPO WNT5A DNM1L LOXHD1 RPS9 OR56B1 ABCC6 SPTAN1 BMP7 HEXB CYRIB TSPAN1 PDXK EHD1 CAPG NDUFA5 PRSS1 PSMD5 CHIT1 RPL8 REG1A CLC ANKRD26 PDLIM1 MED23 RPL12 H2BC1 ATP6AP1 PDHA1 PI16 CRYM PRKCSH SLC75A1 SIGLEC16 CD93 GSTK1 BDP1 EFEMP1 EIF4A3 INPP5D ZNF185 ETFB FECH PACSIN2 MCEMP1 CANX SULT2B1 LRRC59 CDH12 NFKB1 UQCRB CALR TMED3 CPT2 GANAB F12 PAFAH1B1 MASP2 DDAH1 PPP2R2A CUTA MAB21L4 HADH MYL12A SART1 AIFM1 GYG1 GPR173 UBE2V1 FARSA TGM1 SCCPDH LAD1 TMCC2 CRNN CEPT1 RPA3 HNRNPAB RBBP4 NCSTN LAMP1 PODXL HBA1 STARD9 KLK7 WIPF1 SERPINA5 CTBS SLK ALDH1B1 SH3BGRL3 GPX3 HEBP1 GFUS SLC16A3 PDCD6IP PADI2 THBS1 TMOD3 PLEKHA6 ATP6V1C1 NIBAN2 MT-ATP8 C9 CAMP RRM1 PAFAH1B2 PTPRQ MUC16 DPYD STT3A CNTN1 FBP1 PGLYRP1 PPIB RPS11 NLRC4 CLU SDHA TMEM266 RAB5C H2AC4 PHB1 STAB1 SSH3 HSPA5 AKR1B15 GNAI3 GPT2 VAMP7 FTO RAP1A RPL10 ATP8A1 SLC25A13 HIBCH GSPT1 SDK2 CRK TUBB DBI PIP4K2A FERMT3 VPS4B PXN RUVBL2 TIGAR TICRR CST6 SAR1A SPTA1 TSLIG3B PDCD10 MIPEP MRPL13 SACM1L SAMD9 MAPK1 FGA RPL11 TFG IPO5 MTUS2 TOM1 C1QB GPX4 RPL13 PROSER1 CTSD ATP5PO PICALM RABEP1 POFUT1 TM9SF3 STAT1 FGB DDR1 FADD SIDT1 GSTA2 CLASP2 SLC5A11 C6orf163 SECTM1 ST13 ERMP1 RANBP17 MGST1 PRDX5 DHRS7 CYBA HPS1 HNRNPU CCDC40 RPL17 GMPPA COASY GPX1 CCT6A SPRR3 CYFIP1 CP TTC9 BASP1 PSMG2 GATM EIF3L WBP2 FUBP1 LPA ANXA1 FH DMD CTTN GYS1 GGT1 RNASE2 GDI2 FCAR HM13 CFAP74 CA2 RAN CRABP2 PPP1CB NDRG2 PRKAA1 PSMB2 ALB GBP6 GPATCH1 QPCT TECPR2 RCC2 UBA1 WWP2 PPA1 LTA4H CAVIN4 ADH5 CKAP4 STARD8 C7 ATP6V1A USO1 CEACAM8 PAPOLB DYSF GDF9 CASP4 FGG PROS1 SLC27A2 PADI4 CAPZA1 FASN TALDO1 NACA CPNE2 PDIA4 FBXO41 LAMTOR1 ITGA3 KCTD12 WASHC5 CALML3 GCA BAG3 PADI1 LIMS2 DCTN1 ANKRD22 CFL1 ITIH4 DPH5 ACAA1 PUDP GRIN3B HK1 ACSS1 STPG2 FCN1 PDE6C PSMD13 FCN2 DOK3 MMP12 VDAC2 AIMP2 EPHX1 RPL24 MARF1 RPS19 CRYAB TRA2B OGDHL KRT6A MT-CO2 SACK1H PDCD6 APPL2 CTRB1 CDA COX7A2L APCS PRG4 IFITM1 BPI EIF4B SAA4 KRT72 CPVL VAT1 METTL8 SFN GMIP TNPO3 PCCA ARPC2 MYO5A ATP6V0D1 MAL2 UBE2L3 THEM6 LNPEP MT-ND4 SCG2 PITRM1 CAMK2G HSPE1 SCP2 GPI C2 ARPC3 ALDH6A1 MST1 PYCARD PTPN22 ALDH4A1 PITHD1 SCNM1 RPLP1 ANKRD55 RPS28 VTN DIAPH1 C6 XRCC6 TSPAN14 SPRR2A CAPZA2 ADH7 NDC80 LCP1 DPYSL2 CEACAM5 SYNGR2 PRKDC APEH GIMAP8 PTPN13 COL4A2 CTRC FASTKD5 TAP1 SLC44A1 ETFDH EDEM3 PKP1 LAP3 XPO1 DDX53 RFLNB RALB COTL1 SERPINB7 SDHB SERPINA10 SLC44A2 DNM2 AZU1 DMTN AGR3 MMP8 CDS2 MED1 YBX1 SEC61A1 TBC1D10C LDHA CAPZB HSPH1 SF3B6 CDC37 EPB42 HBB DHX15 KARS1 EIF3D ZNF350 PABPC1 RASAL3 KCNQ5 PM20D1 WDR19 PSAP CDC42 CSK COX6B1 CYB5R3 NDUFA6 RPS20 MPST NIPAL4 CFP SEC23A ATP5MC1 PGK1 C4A SFPQ HNRNPUL1 ANP32A KRT5 VCP PKP3 RPS12 NAGLU ACTR2 TENM4 SUMF2 EIF4A1 KCNQ4 MARCKS DAGLA XRCC5 OSBPL6 NAT8 MYO1G ITIH3 RPL35 RDX PTPRC RMND1 SPTBN2 GRIN2C UGP2 ANK2 DARS1 ABHD14B COX5A CRKL RPS13 IVL GLS ARHGAP21 GOLGA8K SERPINA4 BNIP2 BRIP1 LSM10 RNASE4 CPN2 REEP5 ABAT PSMD11 PDE4A TMED9 ANXA8 CAPN2 HOGA1 CA1 BZW1 COMT PDLIM7 RAB27A COX5B SRP9 CCDC54 DHX16 PSMD10 TUBA4A DDX3X HGFAC DEFA5 ANPEP CDV3 MICAL3 GLTP CENPE RPL30 USP9X PTGES2 TRMT5 DDOST ARCN1 ADAM20 WDR1 ATP5F1D MSI2 RCN1 BMPR1A LBR S100A6 TUBGCP2 FKBP1A UFL1 CELA3B ACOT1 NMT1 APEX1 UGT1A9 CEP97 PROC PCYOX1L NUDCD2 GART LDHB AGR2 ANXA4 HSPA1A CLEC3B COX8A TMPO DSC1 KRT9 MT-CYB RUNDC1 DECR1 VAPB FLII BAIAP2L1 TMBIM6 ROM1 ANXA3 FBLN1 CORO1A HNRNPF H1-3 PA2G4 CDC73 IFI35 CCT5 NDUFAB1 TBC1D32 CEACAM7 RAB3D ACAP2 LBP DNAJC13 CHP1 CCDC6 CEP120 APOB S100A8 KDM7A CYCS SERPINA12 SLIT2 PREX1 HBD ITPR3 NIPSNAP3A ERAP1 FPR2 GMFG RPS18 DPY30 AAGAB LXN ABRACL PRDX6 PCDHA1 HMBS PRSS57 OXCT1 NAPA RHOB ATP6V1B1 IL1RN ARRB2 PRAMEF17 SCGB1A1 WAS GNB1 TCP1 FTCD RYR3 BCAS1 HIF1AN EFHD2 DCXR S100A9 GLO1 KRT80 RAB38 LOC102724971 ACSL1 PSMD1 DHX9 KRT14 G6PD CYB5A STING1 ACTR3 CEL H1-4 SPCS2 RAB6A MDH2 BPGM STN1 WDR37 SPRR2E UNC93B1 KRT10 UGT8 GPD2 PHLDB2 TRMT2A TJAP1 PIK3CD CD53 AKR1B10 NIPSNAP2 ORM2 RAC2 SERPINB6 CRYL1 CFAP107 H2BC11 CSNK1A1 CCT7 HLA-B CSTA CTSG ABCA13 CCDC110 RPL23A TRNT1 NAP1L4 PAPPA2 MYH11 ATG7 ANXA9 RPS2 DPEP1 EIF2S1 ZYX DPRX BRK1 C8B MMP9 GLUL ACTC1 TES TSG101 SPTB TM7SF2 TRPC5 LMTK2 EIF2S3 HNRNPA0 PTPN6 PRDM8 FHIP2A CNN2 GNAQ HIBADH CHPT1 MCCC1 COL18A1 APOD RTN3 NEBL FSIP2 COPA DEFA1 SORD HSD11B2 MIB2 HSPA9 C4BPA MYH15 RPSA PLAUR ASAP3 AHSP VPS35 ARR3 AKT2 ASNSD1 ANKRD13A SRSF1 C8A RAB14 SUB1 WDR33 SEC22B ATP13A2 ITGA1 VDAC1 YWHAE C1orf116 TPR RAB25 LMNA RPS3A VNN2 KDM6B TMED2 WNT11 PROM2 PSMB4 RBP4 PGM1 ZFC3H1 MUC1 AP3B2 RAB27B ZFP28 SAAL1 RPN1 COMMD4 ESYT2 MPP7 SNX1 NBEAL2 RNASE3 HOOK3 CASP14 SNRPA1 VAMP3 USP15 HNRNPH3 APOM RAB21 COX7C SERPINC1 LRP2 RDH11 PTGDS PGA4 TANGO2 GLUD1 TMEM40 YIPF3 PHLDA3 CPB1 DNAJA2 AIF1L SLC44A5 FCGBP FN1 F5 UPK1A PGM2L1 NLRX1 TARDBP CD177 C1QA GSTM1 HSD17B10 PSMD12 PLIN3 ACTR1A ACSL3 RAB10 FRYL ALDOC MB MAOA SUCLG1 POF1B CD14 CTNND1 F11 UTP20 CLIP1 TMX1 SLC8A2 CD63 GBE1 CAT NT5C2 CAPN10 PHGDH VARS1 EEF1B2 NHERF1 SIRPA ATP5F1B PPIA CFI ZNF462 ARHGAP1 NAPRT SNRPD1 KRT15 CFB SPCS3 UQCRC1 GCN1 SKP1 MAN2B1 ATP5MJ LAIR1 GALE JCHAIN PRDX2 PEA15 CNP SCYL2 SERPINA7 PLAU H2BC12 RPS15A APOC2 AK4 TCN1 ALKBH8 CLDN4 GRK6 ITIH1 HSD17B11 MATR3 CUBN GLRX3 GUCA2A CKB ERP44 RHOA GSTP1 NME1 SLC25A11 ARF6 CORO1B TMED10 TMEM198 RPL22 DSP PRSS2 EIF3C NDUFV2 HSD17B12 ACSL4 PTGR1 RPL23 CNFN COX6C UBTD2 API5 ACY1 F2 STK26 RAB2A SATB1 PSME2 RAB35 MT-ATP6 SULT1C2 TMEM97 SEC31A HP COL6A3 RAD23B BRF1 SAMHD1 SSR4 PTPN7 COPS4 DSC2 HNRNPM PTPRE EML3 BLK C4BPB PGAM1 TRAPPC4 RAB7A DHRS9 SELENBP1 TELO2 RAB11B APOA2 TYMP DCN AP2A1 ENO1 HNRNPH1 TPI1 ECPAS C5 SLC2A3 LUM CYB5R1 NT5C3B MAP2K1 DYNC1LI2 GSN HEBP2 AMY2A PTMA OXSR1 FAM3C LRATD2 RPS7 IL18 EFR3B DDC MYH4 ADSS2 TACSTD2 IGF2R PIAS4 DUOXA2 DOCK5 CDH23 PEF1 LSM6 RRBP1 PCDHGC4 KRT2 DNAJC5 ZSWIM8 ATP5F1A INPP1 TNFAIP3 GNAS KRT79 S100A16 BLVRA MAPRE1 RALY TPP1 AK7 GNAI2 ABCA2 AK1 LGALS12 NDUFS3 KRT17 CCT8 SYNPO2 GSTZ1 UGT2B15 PSMA4 SNCA OLR1 TUBB2A ACOX1 CXorf38 AP1G1 YWHAG SULT1A4 MICAL1 TIMP3 RAD21L1 UQCRH ANXA5 PPP3CC YWHAB CORO1C CPB2 MICOS10 TOP2B GLG1 LMO7 PRG2 ALDOB ARAP1 MME ARPC1B CALM2 PSMD9 RGS12 ALAD APOBEC3A SVIL DOCK4 RNF213 GGH TOMM70 PLXNA1 C5AR1 TPM1 H2AC21 ASS1 PLP2 YARS1 LMAN2 SPRR1A DYNC1I2 TEKT5 TDRD15 GSTO1 EMC2 STXBP2 AHNAK ARF4 HNRNPA1 CMAS ANGPTL2 HNRNPA2B1 SAMD9L ZSCAN16 ILF3 TST PSMB7 APOL1 CSRP1 SLPI VNN1 ARHGDIB STXBP4 ITPR2 KNG1 RAD54L RBSN DYNLL1 ASPM LMX1B CUL3 IRGM TMEM109 ELANE PLEK CFHR1 TTC21B GIMAP4 H6PD PLS3 PPP1CA COX7B EEF1G EIF5A P4HB KCNJ8 SERPINF1 PYGL SNAP23 SFXN1 TMEM164 CALB1 ANXA7 AHCY SH3BGRL ATP5PB CLIC1 RPS8 SRCIN1 APOA4 ADGRG3 RPN2 NAMPT AMZ1 FTL SDCBP FAHD1 BDH1 VKORC1L1 HCLS1 RNF40 APBB1IP RIN1 GNB1L YWHAH IGFALS ELOC CPQ A1BG ABCB11 PMP2 PRDX3 MPO PRRC1 RPE RARS1 ANP32B MUC17 SIK2 UCHL3 TMEM63A LPCAT2 TOLLIP TRPM3 MYH7 ATP5PF EPB41 ARHGAP9 SYK ATP6V1H TXN FKBP3 CASP10 ETF1 TCIRG1 HAGH NONO KRT7 EPPK1 PCK2 NUP155 VAMP8 KIF12 CA4 COMMD10 RPL7 ARF3 HIP1 SF3A3 RPS5 SLC13A2 PCNT RTCA BLMH H2AX DIAPH3 WFDC2 SERPINB13 PRSS3 BLOC1S6 MYOCD BSN ALDH3A1 BAZ1B GCLM KPNA4 CNN3 KRT77 PSMB10 DCTN2 PRDX4 BEND4 VDAC3 SUMO2 AFP MRPS18B FDXR MDH1 PPP2CA EIF4G2 EIF3M S100A7 MINDY1 BCAP29 UTRN TPT1 PRPS1 OSBPL8 HSPA8 RPL18 EXOC7 UQCRFS1 AFG3L2 FAM8A1 SERPIND1 NDUFV1 RPL6 TOR4A NHLRC3 MTPN RAD52 ACTN4 CYC1 SNED1 MPC2 FLOT2 ERI2 PKM RPS3 SEC61B TRIM58 SPP2 EEF2 ETFA MTMR1 CDC40 GLA PIWIL2 UBC NDUFA7 OR10AG1 ARF5 KRT31 CD47 MTDH ARL8B EIF3A NBAS RAB8B TKT TXNRD1 PHETA1 FIBCD1 DPT PDZD2 HIP1R FAH MYH14 SPTBN5 VCAM1 GBP2 HCK C1S TRIM28 SERPINA6 DEPDC5 TTLL9 TUBB4B DLC1 PGLYRP2 REXO5 DOCK8 SNCG DCD ACLY ADAMDEC1 MAN2A1 ESD GRIP1 HEXA TSTD1 FCGR3B EEF1A1 KPLCE PPCS C16orf46 H2AC20 FABP3 KRT33A OR10G6 PRKAG1 HSD17B8 SECISBP2L ARHGEF1 ACTN2 EPRS1 MT2A ALDH3B1 C12orf60 TXNDC17 QSOX2 HMGCL TTC31 FLNB HMGB2 ARG1 H1-0 FDPS CLTB COPG1 DKC1 ARHGEF2 F13A1 NSF ACTB RAP1B RPS4X SIRT6 SORCS3 GALNT3 TTN HNRNPUL2 CRP ALDH1L1 ERO1A COPB1 SERPINA2 PRAM1 PRKACA FXR1 SUGP2 IARS2 S100A2 PAPOLG FKBP15 ITGB2 ACAT1 PCYOX1 PLXNC1 TGM3 ATRN CD5L PIP CCNDBP1 AHSG SIM2 ARL6IP5 RUVBL1 S100P CCDC88B NUCLEOLIN CDIPT IDH1 CD9 ERH MYO1H STARD7 GPD1L EBP RPS17 CPA4 IDUA AMPD3 DDX39B BICDL2 CPNE1 CRISPLD2 LGALS1 AMBP HSP90AB1 ACSM2A HUWE1 TRAP1 F10 ATP6V1B2 ROCK2 CES1 EPS8L2 OLA1 IGFBP7 GM2A UQCRC2 PEAK3 ERVH48-1 PRG3 RER1 SYNCRIP SCN10A SUN2 PSMB1 TWF1 C3 LSP1 KLKB1 IGK CSMD3 DUSP23 ELOVL1 APRT TTC17 LMNB2 PAICS PPL HBG1 RAB5B NDUFS8 FBF1 TEX9 HERC4 RGS6 PML PSMA2 PSMB9 SLC39A11 ALDH5A1 SSR1 FLOT1 GOT1 FHOD1 PCCB FABP1 DOCK2 KRT75 SNX3 RNPEP JAML EHD4 LTB4R AKR1C1 LYPLA2 SCML2 AEBP2 F9 HSP90B1 COL16A1 SUCLG2 RPS16 PSME4 HNRNPA3 IDH3A SLC2A1 HDGF CLIC5 CAPS WASHC4 SYPL1 TXNDC5 KRT13 ACADVL ACADSB RPL15 MGST3 TRIM29 LILRB2 FDX1 SND1 IGFBP4 TUBA1A TMED5 VASN NAA35 IST1 LCN2 PHPT1 ACOX3 CELA2A DUOX2 GNA14 DGKA COX4I1 SLC37A4 HMGCS2 ECI1 ECI2 ARPC4 ADGRF4 OFD1 PRKAR1A UBR4 LY6D F8 MGST2 ECM1 STOML2 ITGB5 PLBD1 CFAP43 MCCC2 ORMDL2 CPNE3 HIF1A EPS8L1 HDHD3 CMTM6 POR APOC3 BMS1 WDR11 CAB39 ABHD10 HACD3 SLC2A13 PAFAH1B3 UBE2D3 GRB2 CCDC178 PTPRU A2ML1 AZGP1 DPF1 ITGAM RANGAP1 AKR7A3 TF ZUP1 KBTBD3 KDELR1 ALOX5 THEMIS2 PSCA CXCR2 NDUFS1 GNA13 ADARB2 TKFC CCNE2 PTX3 ENOPH1 VMO1 CSE1L TBXAS1 KRT19 CACHD1 OR7D4 SH3GLB2 DEFA4 TBC1D14 CASP3 CDH13 ALDH1A1 DDB1 GIPC1 BARX1 RPL29 CAP1 ARHGAP4 PSMB6 ERP29 ADAT1 ASAH1

Column: Suppl_Materials_File_S2.xlsx-Ws6_All_human_proteins-norm_P6-Gene_Name
Genes (969): ATP1B3 PLA2G4F APEX1 CPN2 FBP1 UQCRH PI4KB DDT HHATL PAX3 NEU1 KDM5A NCF2 TUFM AFM SHMT1 CD63 KPRP CANX ACSL1 AKAP4 CAPZB VDAC1 CD59 RAB35 TSN RP2 FBLN1 ANGPTL2 GSN ERP44 LONRF3 F2 FSTL5 SERPINF2 TMEM214 ALOX5AP UMOD PRTN3 CDC42 CFB ANXA6 BPIFB1 SERPING1 HSPA8 LYZ C8B ORM1 ORM2 VIL1 TRDMT1 C6 IFITM1 C8G APOC1 KPLCE TXNDC16 OR6M1 UQCRB DLST TTC28 E2F7 ARG1 CXCR2 MYH9 NEUROD4 MDN1 SLURP2 AZU1 PARK7 SLC25A5 PON1 APOB KRT6B ABHD14B RO60 CEL APEH CLTRN C4A NCF4 ALOX15B KRT9 PTGDS RELT ATP9B CPED1 CCT8 TRRAP GOT2 KRT1 MTMR12 DCLK2 MUC4 APOE FLG CSTB ASAH1 S100A7 DMBT1 DEPDC1B HIVEP3 CPNE2 RFX8 LDHAL6A ATP8B4 SPATA6 RAP1B PSMB5 SERPINC1 FBXW12 LAMB4 POF1B TCN1 EIF3L NBEAL2 CTSB CFAP210 GAA SMTN PEBP1 VAMP3 MCEMP1 GP5 KRT14 KRT19 BPIFB4 FLG2 HECTD4 MT2A HMGCL RBBP8 APOH HERC4 AHSG APOD GALNT2 HINT1 STAT3 CYCS PCOLCE COL21A1 SLC9A5 TRPM3 OLFM4 FTL RSU1 FBXL15 TUBA8 HNRNPH3 MGST1 RPSA PADI4 C9 VASN HBD HSP90AA1 APOC3 IFNL4 C1S ACTN4 RALGAPA2 SLCO1C1 PAPLN DPEP1 KRT16 F2R SPATS2L RDX HSPA9 TMEM151B TG CA4 PGM1 BTBD3 KRT8 H6PD CLC KRT5 PGAM1 GRN PGLYRP1 CNN2 DIS3L2 KLK1 GPSM3 HEXA IGSF22 EPB41 C8A CIDEC HMGN2 TRPM7 BST1 ARPC1A PBXIP1 CXCL12 GNB1 TOLLIP COX5A UBA1 DEFB1 ZFPM2 GJB1 KIF16B DSG1 FCN1 CD5L LTA4H ANXA5 UNC13C NPR1 ANPEP DAGLB WDR1 SPCS3 PUM2 CFI CFH NAGLU MAN1A1 CTNND1 MYADM EFEMP1 ARPC4 LYST SERPINA3 ZNF707 ZNF862 TRAPPC8 HSPA1L PDCD6IP TPM4 AZGP1 SCP2 IQGAP1 SPTA1 MPO SLC25A3 A1BG LDHB METTL2B ITIH1 RSF1 MELTF SLC2A3 TFF3 S100A8 PDE2A AMY2A MIF RTL9 SLC5A12 CASP14 C6orf89 EMILIN2 CPNE3 PLXNA3 ALDH3B1 SAA4 SUCLA2 ADCY9 AK9 KRT7 SPTBN4 KRT15 ATP5F1A ACTR1A MUC5AC ARPC2 HEXB HGFAC ERO1A HERC3 UBR2 DDAH2 NEB C4BPA LMAN2 KRT3 ENO1 MACF1 ANXA7 PHB1 GFM2 COL6A3 RNASE1 TPP1 ACP3 HSP90B1 S100A9 ITGB2 ANXA4 HBG1 ALK GNS PIGR ACE SIRPA CAPN1 ACTR2 GNB2 LRRN4 GANAB NID1 CD200 CORO1A ATP6V1B2 SLC38A9 GM2A DNASE1 ACADVL MLXIPL ECHS1 FGB PRKAG2 C2 QSOX1 LUM HSPA1A KMT2E ARPC5 CCDC178 S100A12 CYBB ALDOB CALML5 HAVCR2 GAPDH ENPEP HSPD1 CYBA VDAC3 PRSS3 LGALS3BP GGH PSMC1 FERMT3 TNS4 GYG1 PLEKHS1 GRHL1 VCP HMCN1 MEX3A HPGD PRKDC CFD PADI2 AKR1C3 PDIA3 PFDN2 ARHGDIA CA2 TRANK1 TMED9 ADAR SYNE1 PRSS16 CD14 RPL11 USP47 DSP UGGT1 GOLT1B QPCT H2BC11 NPC2 ASS1 TMT1A GFOD1 HDAC9 GCA MDH1 RNASE2 H3C15 VASP GNAI2 CELSR2 RPN2 IQCB1 HPR AMOT PGLYRP2 LBR C1QA SLC5A10 PGD ARPC3 ACTB COL5A1 SCAF8 B4GALT1 SYNE2 CD81 ADSS2 BASP1 VIM CSTA TPX2 ALDOC PLAU SDCBP TUBA4A BPIFA1 TK1 CCDC175 ANXA1 CNN3 CLTC CEACAM7 ADGRF4 PSAP CST3 LCP1 CDA CAPG RETN SFRP1 GBA1 EPHA1 APCS GLRX PLEKHA5 SUN2 ABCA13 VAT1 ACCSL COL15A1 AXL C7 GC CP SERPINA1 MAP2 CACNA1G ACE2 ALDOA MMP8 CDH1 LPCAT3 DPP4 LRP2 C5 PIK3IP1 MNDA HSD17B4 STK26 ABCB6 PRSS1 TPI1 BNC2 SCAF1 RPGRIP1L SYNPO2 PROS1 KNTC1 ATP5PB CEP295 KRT33B SLC25A13 CALR PYGM ESYT1 SPMIP8 PCDHB14 SERPINB10 PLG SLC8A2 RAD54B ABCB11 CCT2 L1TD1 RPN1 PLEKHA7 AQP1 CSPG4 CD40LG MUC5B CTSG PMFBP1 TUBB3 PTGER4 HGH1 SERPINB12 PIP TNC PHB2 KRT4 SPATA18 C4B CHI3L1 ABCC3 KLK3 CRISP3 CALM2 JCHAIN EIF2B5 ARL6IP5 ALPK1 ELANE OR12D3 CLU SLC45A4 MEF2B LYN HSPE1 LARP1B ANXA2 ARF3 SPTB HEBP1 SECTM1 RAB7A SOD1 TBXT AMBP SLPI SAMD4B TKT C2orf15 PTX3 STAU1 ILF2 CD44 PTPRU ALOX15 ANXA11 TMX4 GPATCH1 FGD4 FLNA SERPINA6 ITGAM ERLIN1 KRT79 REPS1 RAB5A LTF HNRNPU PGGT1B GPRC5A RFX3 HLA-C C2CD3 VDAC2 HSPG2 TMEM109 NOX5 KRT77 MED14 CCND2 RAB11FIP5 AGR2 GPR176 WFDC2 DEPDC1 YWHAZ SKP2 CEACAM5 TF KRT2 MGAM H2AC12 OAF DAD1 TTR OPHN1 H4C1 EPB41L4B CFHR1 PDE6B MYH10 HLA-A RARRES1 F13A1 ATP5F1B MUC3A ESD PNP CD163 SPCS2 NME1 ALDH1A1 CLIC1 TSPAN1 KRT10 PROZ VPS39 CCT4 RNASE3 IGFBP7 CMYA5 GSTP1 SPHKAP SERPINF1 CEACAM1 FGA RBP4 REN G6PD CA1 RABEP1 C1QB FEM1C SH3BGRL TSNAXIP1 GTF2A1L VTN CELA3B H2AC21 IGLL5 SBSN FGG BRIX1 TLN1 S100A6 ARHGAP44 NAMPT CDY2A WIPF2 PPP2R1A HRNR PPP1CB PDGFRL DEFA4 RAC2 AHRR PSMA2 HNRNPK VMO1 LEMD3 NUCB1 HSD17B11 APMAP GOT1 MMP9 A2M PRDX3 NHERF1 FGR TIAM1 BPI TSPO SPG21 PRKCSH CDK3 PPIA LBP DNAH6 CFL1 SERPINB3 HLA-B CYP4F2 XPR1 TRIM77 CHIT1 GSR CTSD MT-CO2 PYGL GSTA1 PGGHG S100A11 PSMA6 LTB4R MYL6 EIF3J ALB DHRS7 STOM ZNFX1 NPIPB7 PLCD4 SERPINA7 WDR72 CIDEA ALOX5 INTS7 SF3B3 CCNL1 PTPN14 C1R PIR RRM2B HRG CPOX CNDP2 CAPZA1 TSPAN12 CTSA ECH1 TMEM79 KLC2 BRINP2 WHRN SELENOP KRT76 ACTN1 LONRF1 TSLIG2 MUC1 HSD17B6 LMNB1 PSMB9 YWHAH TUBB4B SERPIND1 ARHGEF18 GPD1 GUF1 ACTC1 EN2 SOS1 RFX2 AFG3L2 ODR4 PCDHGB3 FCN2 HPX PSMD14 TFF2 EHD1 KRT86 CLIC4 KRT27 RHOA GABRB2 APOA2 RNH1 LCN2 MME SQOR ETFA NAPA CAMP RAB14 PRCP PTPRC GPD2 FLOT1 VCL PFKL PZP OR8D2 LAIR1 ARHGAP28 KRT17 JUP KRT24 SERPINA4 IGLL1 PRDX2 FBXO8 TEX13C PDZK1 EEF2 NEURL4 PRXL2A DNAI3 ATP5F1C IL19 ACO2 ANK1 DRC11L LAMP2 SOD2 ACTBL2 CAT SPP1 C1QC CDH11 CTSC COL6A1 H2AC4 H1-5 EGF SERPINA5 GPI COL20A1 ACAD9 DEFA1 C12orf57 PLD3 SLC19A3 NAPSA ACP2 H3C1 BCL2L12 TGM3 EPX DIAPH3 FCAR PPL RAD50 CAP1 MSN DST PRDX5 GPR179 APOA1 SAMM50 KLKB1 ZBTB14 FGD5 TUBB HSD17B10 SLC4A1 ARAP2 TXN H3-3A SYTL4 KYNU LRP4 HADHA FRMD4B TALDO1 KPNB1 APOC2 CES5A KRT6A EEF1A1 C3 MPST PIK3CB UNC79 AKR7L YWHAB MIB2 PPIB FCGR3A GPX3 IFNAR2 RAN CYRIB LAMP1 ITIH4 LDHA EIF4A1 LAP3 HK3 KRABD3 KRT6C CPVL AKR7A3 HCAR3 METTL16 CNPY2 CAPZA2 PKM CUBN ZNF519 HERC1 TAF1B WDR35 SNX10 MXRA8 ITIH2 UBOX5 TMOD2 RNLS GDI2 DYSF CDC42EP2 BRPF1 BLVRB SLC27A2 TUBA1C RPLP1 IQGAP2 RACK1 AHNAK APOA4 AMIGO1 ATP5MC1 HSPA5 ADAM21 NAPRT COL4A5 MYOF AHCY AGT PLBD1 RAB11A FCGBP MUCL1 ANXA3 PRSS57 RTN3 P4HB PTPRJ PCBP1 F12 TMEM68 KRT13 UBC FN1 ACTR3 SOCS3 LPA SERPINB13 CLCA2 IDH2 H2BC12 NUTF2 SERPINB4 TKFC IGK PTPN6 UGP2 RPLP2 MYL12A ARHGDIB CBR1 PEAK1 KRT72 PGK1 SH3BGRL3 FLOT2 PI16 SCG3 TRMT2B IGSF8 KNG1 HFM1 EZR TGM4 PDIA6 LRG1 HBB TUBA1A C5AR1 SRY VWF HBA1 TJP2 SLC5A2 ZNF185 C19orf38 EEF1G ELOA CAMTA1 EFR3A KRT78 CEACAM6 PTTG1IP YWHAE SERPINB1 PRG2 MVP CEACAM8 CLN6 LCAT MCM3AP MED20 TMED10 DCD HP HNRNPCL2 RAF1 TUBB6 SLC3A2 PFN1 GLB1 S100P AFAP1 PRG3 SPATA31H1 B2M
